Source: Rummagene, which extracts columns of genes from supplementary tables. Genes are given as human symbols even where the study used another organism, and not in the table's order.

Genes (14): ANG, ATXN2, DCTN1, DPP6, FIG4, FUS, NEFH, OPTN, PON1, PRPH, SETX, SOD1, TARDBP, VAPB
Column: v1.xml-Table_1-Gene

Paper: PMC4131252
